Source: Rummagene, which extracts columns of genes from supplementary tables. Genes are given as human symbols even where the study used another organism, and not in the table's order.

Genes (527): PLBD1, WNT2B, CHRM4, PPP1R16B, MAST1, PGBD5, CSMD3, DLGAP3, BBS5, SPIN3, ZNF469, ZNF280B, THEMIS2, KCNJ12, RNF122, DDIT4, RCOR2, HES2, FUZ, S1PR2, NCOR2, BST2, L3MBTL3, GNAL, KCNQ4, GIPR, TP73, RIMS3, SLC1A7, ICAM5, OTUB2, PDK3, HRAS, TGFB1, GJA3, PLXND1, EFNA2, PHLPP1, DNAH11, TMEM8B, AUTS2, TLE6, LPIN3, CYP4F22, CIITA, MSC, MAOA, SH3BP1, RAB27B, NOVA2, LXN, SYNGR1, SLC44A5, KCNQ1, NFATC2, HES4, C11orf96, BTC, NDRG4, FAM20C, NEIL1, KNDC1, CREB3L3, RGS14, NID2, TNFAIP6, BATF2, STON1, FBXO44, SORBS3, TMEM74B, GASK1B, SH2B2, NMNAT2, SEMA5B, FOXS1, ZBTB46, PBX1, GNAZ, TRIB3, SCAMP5, COL24A1, VLDLR, OGDHL, SERPINB9, SLC46A3, HSD11B1, MCF2L, SLC6A12, STC1, EYA2, BAIAP3, FBXO16, TMEM121, COL6A3, GRAMD1C, RIMS4, BTNL9, ASPNAT, ABCA6, INHBA, OTULINL, ABCA4, NPAS2, CDHR3, HECW1, KCNC3, CASS4, ADAMTSL1, ADA, LRRC3, SLC9A3, HEG1, MED12L, CAMSAP3, ANKRD18A, SLC12A8, FGFR4, ADGRB1, KCTD12, MSX2, FAM43A, ADGRA2, KREMEN2, ADD2, SMPD3, SALL4, FCGRT, ATP7B, CDH23, ANKRD31, CLMN, GGT1, COL6A1, AKR1C1, ANKRD33B, ABCA1, FLYWCH2, PRR5, TNFRSF19, HPCAL4, GSG1, ADIRF, CRACR2A, CAMK2B, UPB1, VSIR, EPHA8, LRFN1, KCNH2, ZNF385D, RHOF, GRIN2D, ADAMTS15, PRKCH, PADI1, AP1G2, NKD1, EN1, RARB, RARRES1, CSF1, CDK5R2, NLRP1, ELFN1, EMILIN3, TPPP, CERS1, ADAMTS14, EN2, KIF7, CCDC102B, NGFR, EFNA3, HYKK, RHBDL3, MYRF, NOS3, HENMT1, NRARP, NRTN, HOXA3, GALNT12, NALF2, VSTM2L, TTYH2, PDE3B, KLHL13, FGFR2, TGFBI, PELI2, TSPAN15, RTN4RL1, TMEM220, CACNB4, HOXB13, CHRD, PIANP, A4GALT, ANKRD13B, COBL, BRSK2, ABCG1, CA12, SERPINA3, DPH6, NDRG2, BGN, MSI1, CD40, UPP1, RNF207, PACSIN1, SH3RF3, FNDC4, PTGFRN, C2orf72, WNT4, LRRC75B, GABRB3, RHBDL1, PDLIM3, FAM78B, FBLN2, SULT1A1, PTPRN2, MLXIPL, CHST11, CORO6, MYH14, ACKR3, SH2D3A, RASL10B, SHH, C17orf75, ABCG4, NTN1, DENND2C, HFE, SPATA6, TUB, ADAMTS10, ARHGEF4, PCSK5, ADAMTSL4, ZNF488, KRT7, ANKRD6, PTP4A3, MATK, SLC17A9, LMX1B, GATA4, TRMT10B, SYN2, ECSCR, ADCY5, TMC6, MAPK8IP2, TACC2, GNAO1, VCAM1, RAB11FIP4, FAM171A2, HLA-DRA, DMTN, SBK1, PDIA2, TCF7L1, STK32B, TMEM156, ZIC5, PAX2, EPB41L4B, CBFA2T3, PCSK6, LHX1, CROCC, HELZ2, RASSF2, LRFN4, RSPO4, TEX15, PTPRU, TAFA5, TMEM63C, KIF26A, INHBE, CHST2, CTLA4, CMKLR1, KCNG1, MEX3A, TRIB2, TLE3, TSHZ3, EFNA1, RIPK4, TEX19, CALCRL, GBP4, PRAG1, MAPK15, JCAD, MLPH, ANK1, TOX2, TNFSF4, PDE10A, MGAT3, CACNG7, PPP2R2C, GRB7, NSG1, CHST1, MYCL, ADAM19, KLHL3, GABRD, KCNK5, PPM1E, SULF1, COL18A1, GLIPR2, GPRC5C, PROSER2, ADAP1, PTGIS, CDC42EP5, CASP10, PGF, HR, CDKN1C, LINGO1, HSPA12A, MGAT4C, HTR6, DHRS3, KDM7A, HTRA3, ITGB3, SRRM3, GDPD1, SRCIN1, CARMIL2, APC2, CDX2, ITGBL1, PSG9, KRT18, JAKMIP3, ST6GAL1, CLDN4, ADRA2C, EGFL7, STRA6, AZU1, PLCH1, EDARADD, KREMEN1, IFFO2, N4BP3, MAPT, PRKAR2B, CLSTN2, DAPK2, CIB2, LTBP1, TFCP2L1, KCNH3, SLX4IP, ONECUT2, SH2D3C, BMP1, APBA2, NKAIN1, TBC1D8, NIPAL2, HAP1, VCAN, RCN3, PLA2R1, ONECUT3, IL17RD, PLEKHH2, CYP1A1, EFNB3, APBB1, RNF125, CLIP2, ADGRL1, TUBB4A, DNPH1, GCNT2, DLL1, LMTK1, SLC16A2, JUP, GRAMD1B, ALX4, DLG3, COL5A3, RASSF4, ATP1A3, SELENBP1, FAM78A, ARHGDIG, SLC1A1, MYO1D, ATP6V0D2, CECR2, CEACAM1, ASIC1, MAP10, ADAM22, TMEM52, ADGRE2, CCN4, VASH2, SLC2A4, YPEL2, SORBS2, EBF3, SLC2A10, RAB3D, EPHA10, CBARP, KIF21B, NYAP1, C1orf56, ARHGAP44, NR1D1, CES3, NEK5, NOTCH3, IGSF3, PALD1, WIPF3, PHF21B, WNT5A, DBP, S100Z, C14orf132, SLC22A17, CPZ, DLX6, S1PR5, PCDH1, SEMA6C, ADAM11, MEGF6, WDR17, FBLN1, DPYSL5, OPRL1, RBM20, CYP27A1, TCEA2, GALNT18, RTP4, CERKL, NDRG1, CEBPD, CCDC71L, CORO2A, WNK2, KLHL17, S100A3, CHD5, HIC1, MLIP, PRODH, PLCB1, ADAM23, ANKRD29, PPP4R4, GABBR2, PGGHG, PIK3AP1, HEYL, RASGRP2, PPFIA3, MKNK2, EPAS1, TENM2, GUCY1B1, PARD6G, AP1M2, UNC5B, MPV17L, FBXO2, MYT1, SSBP4, CFI, STOX2, ZNF699, ARHGAP24, SMAD3, LTBP3, CCDC88C, ZFPM1, KLF15, KIAA1755, TM4SF19, PAQR5, FBLN5, CACNA1H, IGF2, S100A2, CHAC1, SYN1, DOCK6, PRAME, TNFSF10, RAB11FIP1, CORO1A, PLPPR3, MMRN2, RGS5, HOXA13, NXN, AREG, RAB6B, B4GALNT3, PRKCG, NFATC1, IRAK1BP1
Column: cd-21-1690_supplementary_data_7_suppsd7.xlsx-Hmix_H_697-GeneSymbol
Caption: Click here for additional data file

Genes (417): PXYLP1, GNAO1, LTBP1, GLIPR2, CCDC102B, KCNK5, KIF5C, PELI2, KCNC3, KLHDC8B, MYH15, ARHGDIG, ONECUT2, PIK3AP1, CDHR3, CCND2, HAP1, ATP7B, MLPH, LRFN1, GSG1, HOXA3, MEX3A, CASP10, CCR1, IGFL1, SOX4, SEMA5B, SLC9A3, ABCA8, HTR6, RND1, SHH, ARHGAP44, ATP6V0D2, FNDC4, RGS16, EPHA10, SLC12A8, STX1B, MYRF, FMOD, HOXA13, GRB7, LINGO1, PDE3B, CMTM8, PRODH, MYO1D, RAPGEF4, KRT18, EPHA8, LHX1, STAC2, L3MBTL3, ELFN1, GAREM2, RASL10B, NID2, KREMEN1, RARRES1, RARB, USP2, NOS2, EFNA3, HCLS1, MAP1LC3C, PLBD1, NDRG2, ANKRD18A, CLSTN2, ALDH2, DDIT4, C1orf56, STC1, NSG1, CACNG7, ABCG4, ADCY5, TFCP2L1, ARHGAP24, STK26, GIPC3, CAMSAP3, COL24A1, CLMN, CDX2, SYNPO2, CIB2, ADGRB1, FAM78B, EMILIN3, FCGRT, SLC1A1, CYP24A1, C2orf72, VCAM1, LRRC3, RAB27B, PRKCH, DEPP1, ONECUT3, LRP4, DACT1, ADIRF, UST, NYAP1, PAQR5, DAPK2, EYA2, CP, CYP26B1, FEZ1, CACNA1H, CPE, NKD1, MYH14, ISYNA1, COBL, GALNT18, TUBB4A, TMEM63C, PLCB1, RASSF4, AGT, THY1, ZNF385D, GABRD, GNB3, C14orf132, GRID1, TTYH2, LTBP3, PDLIM3, EN2, PCBP3, SERPINB4, APBA2, TUB, OTULINL, PPP2R2C, KCTD12, AFAP1L2, ANKRD6, RNF207, OGDHL, SYN2, SLPI, CASS4, PHLPP1, JCAD, POSTN, P3H3, SORBS2, EDARADD, RSPO4, NGFR, TEX19, SNCB, IGSF3, PKDCC, SH2D3C, FCGR2A, PITPNC1, PDK3, DHRS3, FZD4, CARMIL2, PPFIA4, STK32B, EPB41L4B, RGS17, AUTS2, CA12, LGI3, ZNF469, ELF3, NFE2, ASIC1, PRAG1, SLC2A10, EPAS1, SLC6A12, HOXB13, SPTA1, PTGIS, DPYSL5, GABARAPL1, NOTCH3, NOVA2, FGFR2, KCNMA1, FOXS1, SYNGR1, MLIP, PGF, LMTK1, KCNQ4, HEYL, SLC7A2, EFNB3, ZSCAN2, RCOR2, PALM3, PTPRH, HTRA3, SH3RF3, GAREM1, WIPF3, CCDC71L, PALD1, CHST11, TBKBP1, CERS1, ARHGEF4, MTUS1, TLE6, ITGB3, CBFA2T3, YPEL2, PDE10A, CALCRL, SEMA4D, KCNH2, RHBDL3, PPP1R12B, LPIN3, HSD11B1, CCDC88C, EFNA2, MYCL, MOK, ZNF699, PRELP, AKR1C1, NALF2, ITGA4, ABCG1, CBLB, QPRT, MAST1, PSG9, TSHZ3, ANKRD29, SALL4, SMAD3, VASH2, NPAS2, TBX2, SRRM3, OLFM2, UPB1, ADGRA2, SYN1, ADA, HPCAL4, NFASC, SLC46A3, COL6A3, VSTM2L, ADAMTS15, ADAM19, PHOSPHO1, KIRREL2, ACKR3, GIPR, RNF125, CDK15, GRAMD1B, GCNT3, COL18A1, WNT5A, CFI, TLE3, ZIC5, GRAMD1C, FAM131C, GALNT12, SH3BP1, IFFO2, GABBR2, FAM78A, WDR17, RAB3D, RGS5, TGFB1, EN1, RBM20, PSG1, KIAA1755, ARFGEF3, SERPINB9, IL17RD, ADD2, CMKLR1, NEK5, ATP1A3, SLC1A7, UNC5B, SPEG, CUL9, CHST1, PSTPIP2, ADAM11, ADAMTS10, POPDC3, WNT2B, PPP1R16B, STRA6, TRMT10B, CCN4, BTNL9, ISLR, CYP27A1, TXK, BBS5, GNAL, CYP4F22, CNGA1, BMERB1, FGF1, CECR2, PHF21B, KLF9, WNK2, GRB10, KCNG1, SLC16A2, TEX15, DLG3, PDIA2, MPV17L, RAB11FIP4, RASSF2, ARHGEF25, AK4, KLHL13, HENMT1, CDK5R2, DTX3, PCSK6, ADRA2C, NFATC2, BAIAP3, PRKAA2, KCNJ12, S100Z, MED12L, APBB1, TAF4B, GLP2R, GATA3, SULT1A1, HEG1, KLHL3, PGBD5, COL5A3, GABRB3, FBLN2, B4GALNT3, GPX3, MSI1, CRABP2, TGFBI, ANGPTL2, SH3BGRL2, GGT1, CORO2B, CRISPLD2, SPIN3, TCEAL7, OTUB2, ADAMTSL1, GUCY1B1, PIANP, TNFRSF10C, PRKAR2B, MAOA, SH3GL3, GGT5, ALX4, LCA5, AP1G2, DMTN, DNAH11, C17orf75, ITGBL1, MAPT, SEMA6C, NFATC4, PPP4R4, ST6GAL1, PEAR1, CDH23, SLC22A17, CRACR2A, GATA4, LMX1B, RIMS4, MMRN2, PCOLCE2, CCL26, PLPPR3, PARD6G, AMIGO1, TRIB2, HR, MAP10, ADAM23, ABCA4, ECHDC2, RAB6B, BRSK1, SCIN, PCDH1, SERPINA3, CYGB
Column: cd-21-1690_supplementary_data_7_suppsd7.xlsx-HKOmix_HKO_514-GeneSymbol
Caption: Click here for additional data file

Genes (6): C1QB, TPM2, CD83, MPZ, BTG1, CDH19
Column: cd-21-1690_supplementary_data_1_suppsd1.xlsx-Schwann_cell_signatures-Unnamed_2
Caption: Click here for additional data file

Genes (8): RPSA, DCN, MYL9, ITGB4, C1QA, S100B, RPS5, C1QB
Column: cd-21-1690_supplementary_data_1_suppsd1.xlsx-Schwann_cell_signatures-Unnamed_3
Caption: Click here for additional data file

Genes (8): IGFBP6, RPS5, CRYAB, RPSA, LAMC1, MRC1, TAGLN, C1QA
Column: cd-21-1690_supplementary_data_1_suppsd1.xlsx-Schwann_cell_signatures-Unnamed_4
Caption: Click here for additional data file

Genes (8): EEF1D, MS4A7, PMP22, TINAGL1, FBLN1, MRC1, S100B, RPS26
Column: cd-21-1690_supplementary_data_1_suppsd1.xlsx-Schwann_cell_signatures-Unnamed_5
Caption: Click here for additional data file

Genes (8): CXCR4, POU3F1, C1S, RPS26, C1QC, SCN7A, NR2F2, EEF1D
Column: cd-21-1690_supplementary_data_1_suppsd1.xlsx-Schwann_cell_signatures-Unnamed_6
Caption: Click here for additional data file

Genes (8): VSIG4, C1R, EEF1B2, GFAP, EEF1D, CALD1, HLA-DQB1, CD52
Column: cd-21-1690_supplementary_data_1_suppsd1.xlsx-Schwann_cell_signatures-Unnamed_7
Caption: Click here for additional data file

Genes (7): MAG, MSR1, CD52, MAP1B, IRF8, PLAC9, CXCR4
Column: cd-21-1690_supplementary_data_1_suppsd1.xlsx-Schwann_cell_signatures-Unnamed_8
Caption: Click here for additional data file

Genes (7): PCOLCE, B2M, SLCO2B1, APOLD1, OLIG1, EEF1B2, MS4A4A
Column: cd-21-1690_supplementary_data_1_suppsd1.xlsx-Schwann_cell_signatures-Unnamed_9
Caption: Click here for additional data file

Genes (7): TST, MSR1, MARCO, CD52, COL6A2, FCMR, IGFBP5
Column: cd-21-1690_supplementary_data_1_suppsd1.xlsx-Schwann_cell_signatures-Unnamed_10
Caption: Click here for additional data file

Genes (8): RNASET2, BANK1, FCMR, CSRP2, NDRG1, SLCO2B1, RPLP0, IGFBP5
Column: cd-21-1690_supplementary_data_1_suppsd1.xlsx-Schwann_cell_signatures-Unnamed_11
Caption: Click here for additional data file

Genes (8): BANK1, RPLP0, CTHRC1, LTB, ADAMTS1, CTSS, MGP, CYBA
Column: cd-21-1690_supplementary_data_1_suppsd1.xlsx-Schwann_cell_signatures-Unnamed_12
Caption: Click here for additional data file

Genes (7): NF2, LTB, CYBB, EHD2, AEBP1, LAPTM5, CD79B
Column: cd-21-1690_supplementary_data_1_suppsd1.xlsx-Schwann_cell_signatures-Unnamed_13
Caption: Click here for additional data file

Genes (8): BANK1, HES4, ISG20, FCGR2A, RALGPS2, MARCO, SEPTIN9, COL6A1
Column: cd-21-1690_supplementary_data_1_suppsd1.xlsx-Schwann_cell_signatures-Unnamed_14
Caption: Click here for additional data file

Genes (8): A2M, BCL11A, ISG20, NPM1, TYROBP, AGR2, FSTL1, CD37
Column: cd-21-1690_supplementary_data_1_suppsd1.xlsx-Schwann_cell_signatures-Unnamed_15
Caption: Click here for additional data file

Genes (8): CD79B, FBLN2, NGFR, SPI1, BCL11A, CPE, BTG1, DDX5
Column: cd-21-1690_supplementary_data_1_suppsd1.xlsx-Schwann_cell_signatures-Unnamed_16
Caption: Click here for additional data file

Genes (6): CRISPLD2, BCL2A1, MS4A7, RALGPS2, MYRF, CLDN19
Column: cd-21-1690_supplementary_data_1_suppsd1.xlsx-Schwann_cell_signatures-Unnamed_17
Caption: Click here for additional data file

Genes (8): PRX, BCL2A1, PABPC1, JUND, ABI3BP, RPLP0, LAPTM5, SPARCL1
Column: cd-21-1690_supplementary_data_1_suppsd1.xlsx-Schwann_cell_signatures-Unnamed_18
Caption: Click here for additional data file

Genes (8): FCER1G, FBN1, PABPC1, B2M, CXCR4, CAV1, CD37, NTRK1
Column: cd-21-1690_supplementary_data_1_suppsd1.xlsx-Schwann_cell_signatures-Unnamed_19
Caption: Click here for additional data file

Genes (8): ART3, CYBA, BCL11A, TMSB4X, HLA-DRA, TIMP3, MYO1B, B2M
Column: cd-21-1690_supplementary_data_1_suppsd1.xlsx-Schwann_cell_signatures-Unnamed_20
Caption: Click here for additional data file

Genes (8): TPM1, BCAS1, CD37, HLA-DMB, TXNIP, AIF1, HLA-E, COL6A3
Column: cd-21-1690_supplementary_data_1_suppsd1.xlsx-Schwann_cell_signatures-Unnamed_21
Caption: Click here for additional data file

Genes (8): EBF1, HLA-C, TNS1, RPL4, NPY, VSIG4, C5AR1, NPM1
Column: cd-21-1690_supplementary_data_1_suppsd1.xlsx-Schwann_cell_signatures-Unnamed_22
Caption: Click here for additional data file

Genes (6): IKZF3, MFGE8, LHFPL6, PABPC1, CD163, ASPA
Column: cd-21-1690_supplementary_data_1_suppsd1.xlsx-Schwann_cell_signatures-Unnamed_23
Caption: Click here for additional data file

Genes (8): CD69, TXNIP, CALD1, LGI4, ADIRF, LYZ, MS4A4A, JUN
Column: cd-21-1690_supplementary_data_1_suppsd1.xlsx-Schwann_cell_signatures-Unnamed_24
Caption: Click here for additional data file

Genes (8): EFEMP1, NOP53, CD83, CD69, B2M, CD52, BAG3, TIMP3
Column: cd-21-1690_supplementary_data_1_suppsd1.xlsx-Schwann_cell_signatures-Unnamed_25
Caption: Click here for additional data file

Paper: PMC9533012
